Gene lists read by software from the paper's tables and supplementary files (Rummagene). Names were converted to human gene symbols, whatever the organism studied; row order is not kept.

Genes (9): CENPA E2F1 FOXM1 HMGA1 HMGB2 MYBL2 RPS18 TCF19 ZIC2
Column: 12935_2023_Article_3185.nxml--Gene
Caption: We performed molecular docking of nine TFs and trametinib (Fig. 9 and Table **3**)  Predictive binding energy of core proteins to trametinibHMGB2HMGA1FOXM1TCF19MYBL2CENPAESR1E2F1ZIC2

Genes (9): CENPA E2F1 ESR1 FOXM1 HMGA1 HMGB2 MYBL2 TCF19 ZIC2
Column: 12935_2023_Article_3185.nxml--Gene_symbol
Caption: We performed molecular docking of nine TFs and trametinib (Fig. 9 and Table **3**)  Predictive binding energy of core proteins to trametinibHMGB2HMGA1FOXM1TCF19MYBL2CENPAESR1E2F1ZIC2

Paper: PMC10765642
